Source: Rummagene, which extracts columns of genes from supplementary tables. Genes are given as human symbols even where the study used another organism, and not in the table's order.

Genes (7): SLC17A7 PPP1R1B DLX5 BCL11B MAP2 SCN1A FOXP1
Column: v1.xml-TABLE_2-Antigen

Paper: PMC12176329
